Gene lists read by software from the paper's tables and supplementary files (Rummagene). Names were converted to human gene symbols, whatever the organism studied; row order is not kept.

Genes (2157): PTRH2, FBLIM1, DIS3, ENOSF1, SWI5, MCCC1, INVS, NUMA1, NFATC4, PISD, MARK3, FAM110C, KIAA0232, HNRNPF, HIKESHI, FBRSL1, PTMS, LYRM4, RPS14, PRUNE2, ARID5B, PFKFB2, ERMAP, CRYAB, NFRKB, DGUOK, LONRF3, ENOPH1, STMN1, RIPK2, CLTB, AKAP9, SNX13, PRPF40A, UNC5B, TPM3, ARF1, EOGT, ARID4A, SMARCC2, MAP4, SPTAN1, ESR1, NUP153, SMAGP, MSN, CDYL2, GTF2IRD1, YAP1, TMEM237, SCGB2A1, AP1M1, TYW1, PFKP, ZNF791, PCDH18, RPL41, HIP1R, RUFY3, DPH3, CSNK1G3, RBBP5, TNIP1, SSB, RAC3, SPP1, LRP3, AP1S1, ZFYVE1, CSNK1G2, TCAIM, RBBP8, BAIAP2, SLC25A38, SIGIRR, FGL1, BCCIP, CCDC12, SCYL3, WWC1, DNAJC7, CDC27, LRATD2, STK39, NR2F2, OLFM1, NEMF, SH3PXD2A, GLUL, ARHGAP17, RPS6KB2, DGKD, CDK2AP1, TNFRSF19, PHAF1, VWC2, ZNF462, PARVB, CENPI, MAN2B2, ATF2, PCM1, CNST, SLC16A3, IDI1, LRRC1, KLF10, GPM6B, DDX21, ITPK1, HNRNPA3, STK3, RNGTT, DNMBP, TRIO, SORBS3, PER2, MTNAP1, DNAJC16, NDUFA10, PITPNM1, PAEP, TPM1, APOL2, BCAS3, PNISR, TMBIM1, EXOC1, DNM1L, INPPL1, DPY30, ZNF3, CCSER2, DUT, COPS8, FAS, PAIP1, PLCH1, FKBP10, ESRP1, MACROH2A1, RBM23, DLGAP1, APOO, ARMCX2, TMEM106C, PLA2G4A, RIMKLB, TMEM131, CTNNAL1, FAM177A1, PDS5A, NOC2L, SIVA1, DPP7, RNF220, CACFD1, PPP3CC, EIF3M, OVOL2, SECISBP2L, CTDSP1, OCLN, DPF2, MCTP2, GANC, COL7A1, ARFIP1, RAB34, WASHC4, SLC39A10, RPS6KA3, PIGU, IFFO2, SUGP2, DHRS11, DRC3, SLU7, MFF, MED13L, COL5A1, NSG1, KCTD15, LPAR1, MGLL, FIGNL1, CAD, FAM120B, FDPS, LARP6, FAT1, TP53I13, PLAC8, ARAP1, PC, COL6A3, MECOM, TCF12, NSD3, TMTC4, TPST2, RHOT1, MRPL55, FAM185A, ZBED11, UBA1, ARAP2, PIKFYVE, PCBD1, SMARCA2, F3, MMAB, MFSD12, LIMS1, MRPL43, RMDN1, NCKAP1, SUN2, TMUB2, MAGI3, CTSH, DNAI7, SEC13, TMEM126B, DLC1, CDK2, KLF6, LAMTOR3, TRPS1, GALE, ANLN, SCAF8, RABGAP1, ATP6V0D1, MYADM, DDX60L, SNAPC2, ZFAND6, GABPA, ARHGEF2, FBXO5, NUDT22, CSNK2A1, NEBL, HNRNPH1, SESTD1, DEDD2, UHRF2, VGLL4, SELENOO, TNPO2, ETFDH, CCNF, DCAF5, CSTPP1, ZNF107, FXR1, ANKRD10, LEF1, AFDN, POSTN, RNF8, PRXL2C, PLXNC1, OAT, HADHB, ASCC1, WLS, RPL10A, SREBF1, ILF3, SP100, CDC42BPA, ATP8B1, HERC4, DCAKD, RNPC3, SNX14, TMEM120A, CCDC146, HSP90AA1, COX6C, ZNF572, TUT4, PLA2G7, CLMP, DHX15, ADGRL3, SRSF3, USP1, DCUN1D5, TJP1, ADIRF, ERG, RAPH1, DYNC1I2, DIAPH1, SPIDR, TLE4, PPIP5K2, LRRFIP2, NNT, MAPK6, DUOXA1, NDUFV3, ERLIN1, ACTR6, GTF2H2, COL15A1, CYB561A3, FNIP2, ACIN1, EXOC7, TOR1AIP2, NPM1, ATL3, ZNF320, HUWE1, SLMAP, SAYSD1, CCBE1, ZBTB7B, CADM1, SH3KBP1, CASK, ADAM15, SLC29A1, MGAT4B, SLC45A4, RAB40B, MGRN1, SLTM, WASHC2C, MEDAG, IRAK1, MNMIP1, RAB3IL1, ZNF513, RTF2, NMRAL1, ATXN1, HACL1, ACSM3, OXCT1, TC2N, LAPTM4A, ANP32A, PTGS1, ATF6, ADGRG1, CRYZ, EVA1C, ZNF28, HMGA1, TPST1, DDX52, MAD2L2, TMEM63A, ACSL4, CCNL2, GLYR1, POLR1E, NCS1, TIAL1, MTCH1, ANKRD11, TASOR, HNRNPDL, CFL1, DTNB, P4HA1, XRCC4, CTPS2, MPRIP, PUM2, KTN1, HLA-DMB, THOC5, BIRC3, PRP4K, PREPL, SHISA5, WDR72, ARHGAP24, DYNLL1, ZNF436, LIMK2, SMCHD1, CLCN3, PXDN, ZNF589, SBNO2, NVL, ANKRD13A, ADAMTS10, TRPC1, CCDC93, EIF4E2, SLC35B1, FYCO1, CYBC1, NR1H3, STIM2, MAP3K1, CD36, TXNL4A, FMNL3, HDLBP, URB1, FAM169A, SLC38A9, TTYH3, EPB41L2, E2F4, CERT1, SMARCB1, ARL4A, SPRED1, MAP4K4, JAM2, NUMB, MMS19, VPS11, SRRM2, MRPL11, NET1, RXYLT1, BMP1, UFC1, NOAZFP, ATAD2, EMC10, NSMCE2, ANK3, COG3, DBI, MACF1, CCNDBP1, PYM1, MCEE, ALKAL2, DLD, SLC67A2, PTPRC, AHI1, PLD3, ACP6, MME, SSR1, MAPK14, TSC22D1, PINX1, RPL34, IFNGR1, MAPRE2, NCOR1, NISCH, FXR2, GSE1, TMEM79, TSPAN4, UBE2H, NXN, CAMK2N1, USP22, NOP56, MOCS2, CEP112, CD46, MYO1B, NSMCE4A, AHNAK, UBB, AZI2, IRS1, VPS29, PCSK5, MAPK9, PLEKHA1, ERRFI1, LSM14B, PARD3, PSPC1, CD99L2, EOLA1, ENTR1, ACSL1, AP1B1, LAMTOR4, SF3B1, SLC44A3, NGLY1, SACS, HAGH, ADAMTS8, ORC5, TFG, TRMT2B, IDH3B, COLGALT1, PNKP, ARB2A, APBB2, PLCD1, TTC3, ECT2, MRPS27, ERN2, NCK1, CEP295, SECISBP2, CLSTN1, KANK2, YME1L1, ATP6V1E1, RPS3, ZNF578, RALGAPA2, MCM3, FAM13A, SELENOF, TUBGCP6, MAPK10, RETREG1, AKAP13, INPP4A, MMP11, RSRC1, NSDHL, COMMD5, CTNNBIP1, VWA8, PCID2, FIP1L1, ADAMTS2, NUBP2, MT1E, MTUS1, PLPBP, FRRS1, CD164, MANF, CLASP2, TRAK1, HOPX, OLA1, FANCC, ERBB2, BCAS1, MAP3K6, TESMIN, API5, SUPT20H, SOCS2, TMEM161A, ANKRD12, RPS6KA2, PLXNB2, TNPO1, CNOT4, NCOA4, RCC1, ORAI2, USP54, CYP2R1, ERBIN, PHF8, MLH1, HSPD1, ARHGEF6, OXR1, SIX4, TP53I3, ANO1, ARSD, FAIM, GIT2, PMM2, HMCES, RGS12, CHPF2, TFDP1, RBM39, PRMT1, ZC3HAV1, THEM4, SSBP2, KIAA1210, SHPRH, NME3, ANKH, AIMP1, CHD9, NCALD, NUCKS1, SHC1, GOLGB1, MFAP3L, LARGE1, SEC22C, PPP2R2C, CTU2, PAX8, SCOC, GABBR1, AQR, ANKZF1, SLAIN2, CPSF1, FNDC3B, ABCG2, NFKB1, ARMCX6, AKTIP, ARL16, MACROD1, AKT2, GPX4, RAPGEF1, S100A4, CKAP2, P4HA2, SLC17A5, GMFB, NT5C2, TMEM9, COL16A1, VEZF1, CBR3, SAAL1, SLC7A1, ZNF267, SNTA1, CELSR1, ADAM10, MAP2K6, ITGB8, TRAP1, MAP2K3, NRCAM, CAND1, PABPC4, STXBP5, EMILIN2, ASS1, ITM2C, PTPA, PPAT, PRAME, SLC11A2, STK36, ANAPC11, SPATS2L, TAF1B, GAB1, RALGPS2, DOCK9, MBTD1, CEP70, MAGI1, TRPC4AP, PUM1, ZDHHC3, ZNF41, CENPM, RNF13, MTDH, MPLKIP, POFUT2, SPTLC3, ATP2B4, SNX8, CYRIB, TEAD1, CUTA, ARMCX4, DIXDC1, COL18A1, STK25, DCTN2, GRAMD2B, TAGLN2, ARHGEF7, IQGAP1, STRAP, ANXA11, KIF11, CERKL, TPD52L1, SINHCAF, LFNG, SRRT, ARNT, SYK, CLPB, KIF1B, CSRP2, KDM7A, KIF13A, GRAMD1C, NFYA, KCNMA1, SRSF7, AKR1A1, VSIG10, PRDM5, UQCR10, TBCD, KIAA0753, BNIP2, ANKRD17, PLCG1, RNF149, SUDS3, DERL2, MIA2, TSPAN17, TMED1, PLIN2, KDM1A, HNRNPR, NFE2L1, EPSTI1, LDHA, ZNF318, UBE2D3, RCOR3, ABR, C12orf57, SVIL, RAB25, HNRNPL, ZNF317, TIMM8B, B3GNT5, GCNT4, SLC20A2, SLC2A9, RWDD2B, YTHDC1, SPECC1, APRT, FAM111A, PGBD2, RPAIN, ARFGAP2, LANCL1, PGM3, BRD4, NLE1, TBC1D9B, TANK, LAMB1, FAM149A, CALD1, STAT3, SLF2, DENND1B, PDE8A, ISCA1, CSGALNACT2, CCNC, DMKN, SNRNP200, GLG1, TBC1D1, SLC18A2, CD81, SNCAIP, HEYL, LAMP2, TSC2, FGFR1OP2, GATB, IGBP1, DLX5, CBR4, PPP1R26, NDRG4, ABCE1, POLL, VCAN, RPL10, CYSTM1, C17orf75, STT3A, MRTFB, PLSCR1, ZNF644, ATP6V0B, RPL9, ALG10, METTL5, MMP26, UBE3B, SPG21, ELP3, CFD, VPS13C, CLIP1, PYGB, ZNF532, ICA1, NFYB, KAT6B, KRT8, LLGL2, SRI, NDE1, COPE, CCDC74A, NOX4, CDK13, LYRM2, PIGG, GPCPD1, MYH14, TMEM91, BTF3L4, ECE1, ZNF704, TMEM45A, DENND2B, FASTK, PRKX, VPS13B, GULP1, D2HGDH, SLC6A6, USP25, ZNF140, PDHX, TMEM117, ASH1L, SLC39A8, MRPS2, ARMCX3, PPCS, TRAPPC10, KIAA1217, TMEM165, SEC31A, C9orf78, SNRPE, NEDD4L, PPM1M, PACSIN2, EIF3K, LSP1, SYBU, SNAP47, PPFIBP1, OPA1, EHMT1, CMIP, CD44, LTAP1, MTURN, SLFN12, ADIPOR1, XDH, MTIF3, RBM3, CFLAR, GFM2, FAM120AOS, TLR3, SLC39A14, MRPL35, TZMP1, LRRC41, FRYL, NIPSNAP2, RFC5, TAF1D, SLC50A1, NR1H2, DEPTOR, CP, RTKN, PABIR3, DDR1, HMGN5, KIF2A, GPR161, ABHD12, SPIRE1, ARHGEF1, ZNF689, CPSF7, BDP1, ZNF45, DPH7, RNF14, PTPRS, CCHCR1, PEMT, QPRT, ECHDC2, SPAG9, TIA1, DUOX1, IFI27, RMP64, EXOC4, SSR3, CLCC1, INF2, RHEX, BRD1, MDK, NDP, MAGIX, SAE1, WRAP53, FRAS1, CHEK2, BCR, ZNF707, SNRNP70, PPIL3, HEBP2, TLN2, SLC12A7, TMTC2, PHPT1, FMO5, SPTLC1, MAT2B, DMXL2, ABCG1, ITGB3BP, AKT3, FHAD1, GSN, GASK1B, TCIRG1, EIF4G2, PDE9A, TBC1D30, ZNF808, VCAM1, GGNBP2, CEP164, MCCC2, ITPRID2, DCAF17, EHF, RPN1, CHLSN, FNDC3A, PATJ, AP1S2, CPEB4, PDZD2, HNRNPC, GEMIN8, NADK, ADD3, MYO5A, ADAMTS19, RAB11FIP4, MPHOSPH9, IMPDH2, GK5, SYTL5, MTMR12, LRP1, NNMT, WDR13, NECTIN4, ARFGEF2, RPL30, SBF2, PTK2, PDGFRA, TRABD, INTS11, PLXND1, VPS41, NSFL1C, USP9X, CHCHD7, ACOT2, ACTN4, DCTN4, PHC2, ADD1, INO80E, DYSF, ARHGAP12, ARL3, FGGY, PCMT1, FOXM1, HK2, PAXBP1, TMEM263, TMEM139, SLC43A1, EPB41L5, CYB5R2, PLOD2, TMEM106B, RNPEP, THADA, GCA, MTMR4, ATP2C1, PLEKHH1, AKAP11, MAPKAP1, CPM, KIF21A, IL20RA, WAC, METTL9, NR4A1, SLC24A1, TOM1L1, DNMT3A, HOXD11, KSR1, CNDP2, CPT1A, STX18, ROR1, CHD3, SLC2A8, CDC14A, SULF2, SYT11, SMAD1, LDLRAD4, STAU1, CHMP2A, THSD4, GPT2, VLDLR, PELI1, PTPN18, UBTF, SAP30BP, RB1CC1, PTPRG, LARP4, C12orf76, GMEB2, UBA52, WTAP, PPA2, MIA3, MCF2L, DNAJC9, MAX, TMTC1, PSME3IP1, RNF167, ACOX3, SCRIB, COA1, PTPRD, DNM2, MITF, USP32, CLASP1, MAP3K5, TMA16, ADAMTS1, PRMT2, ACSS2, TRAPPC11, PSMA4, PLEKHA7, SNRNP35, ANAPC4, NDUFS4, ZMYND11, EVL, CEACAM1, TBC1D23, CCDC14, THAP4, ARL6IP4, POMT1, FAP, UPF3A, MORF4L1, RELCH, BCAR3, ADCY9, ARPP19, PHKA2, ABCD4, BCAP29, RPL28, STXBP2, STIM1, ATG7, SRSF2, SLC39A9, ZNF888, PDGFRB, OSMR, ARHGEF10L, AHSA1, PIGR, ELF2, CLSTN3, FGFR2, CEP170, SLC39A6, APEH, MYO9A, NAV2, CREM, ETFA, NBPF12, TSPAN15, UBE4A, ZNF207, PMP22, IDH1, PORCN, CFDP1, FBXW7, ZNF480, KDM6A, RBMX, NT5E, WDR48, RREB1, DYNC2H1, CLU, RANBP2, GPRC5C, PPM1H, FAM76B, AMOTL1, AKAP17A, USP11, PLCB1, TCEAL9, MEA1, TMEM181, ST3GAL4, PPL, GLT1D1, TMEM260, FAM76A, ATP8B2, SUMF1, MKLN1, TMEM230, TRIP10, AP2A2, GGT1, FLNB, SMYD3, ATP1A1, TFDP2, SHROOM3, BICC1, CDC42SE2, CENPX, TUBB6, STXBP6, HNRNPK, GBA2, PALLD, C4orf46, AFF3, SYNE2, DCPS, USO1, TMEM87A, SEMA4D, FAM135A, GREB1, USP39, CPXM1, ATE1, GPR108, NDUFA3, MEST, RGL1, RPL12, THRAP3, FTSJ1, TTC17, IGSF3, COP1, TCF25, PSIP1, STAG2, NASP, STN1, NUDCD1, HCFC1R1, GPD2, FKBP14, BUD31, UGP2, ZEB1, STARD4, DKK3, SCUBE2, HIPK3, PICALM, HEPH, TMCO1, PRKDC, LTBP1, EPB41L1, TSC22D4, EVI5L, HDGF, CTNNB1, ABCA5, LUC7L, MSL3, SCYL1, NFYC, ACAP3, YIPF1, PIGF, ACTL6A, ANO4, PALMD, TRMT44, NIBAN2, RARG, TNC, MRPS18A, EPB41, TEF, ARID2, ZBTB20, PRKAB1, MCOLN1, WDFY3, ANAPC15, PPP2CB, GNAS, PAM, ACOT7, RERE, ANAPC5, SLC66A2, SERPINA5, IFT140, YWHAZ, CD74, AP1G1, RAD23B, UBE2D2, IGFBP4, ZNF460, TLCD5, ENPP2, ALCAM, HELZ, PPP1R7, PRKCA, PARPBP, THOC3, AP2B1, SGK1, RPAP2, DYM, RBM26, IL6ST, USP53, KLHL2, SIDT2, BAZ2B, PES1, DLG1, RNF19A, PEBP4, MRPL51, MET, HSPH1, KAT7, CASP8, ATG16L1, TRIM22, PROS1, PPP3CB, AP5Z1, PAK1, PRDX5, SEC22B, CAPZB, EFS, MFAP2, SORBS2, ACP3, EEF1A1, DOCK6, DNAJC17, AGAP3, BPNT2, ENDOG, LRRC8A, FBXL20, WNT5A, FDFT1, TPGS2, WASF3, ZNF428, SLC25A1, HMGN1, FCGRT, ARHGAP10, FYRD1, TRAPPC3, NSD1, SCAMP2, ST7, TMF1, NOXA1, PFKM, NDRG2, XPO6, SPOCK1, NCOA2, ALYREF, GBP3, SRSF1, GUSB, PRDM4, ALMS1, BLTP1, KLF11, ITPRIP, DERL1, ATPAF1, C12orf75, APOL1, SPART, FUS, GPX8, HDAC7, MAST2, PTBP2, EVI5, SFXN2, ITGB5, STRA6, DERA, ELMOD3, HOMER2, SEPHS1, USP8, PHLDB1, PPFIBP2, PKM, CCZ1, RPL37A, ISLR, STRN3, ADGRG2, AFAP1L2, MAEA, NUP98, RAMP1, MRPL9, SH3BP2, EIF3E, SHTN1, SYTL3, IKZF2, ELAPOR1, PPP2R1B, HTT, CBX3, S100A6, FOXJ3, PHC3, PPIC, PPP4R1, HPN, DPY19L3, ZBTB38, SIK2, MARK2, YIF1B, PRR14L, EFHC2, IRF3, PIGV, STX2, RUSC2, DAB2IP, MYO10, ARMC10, MVD, SGMS1, ZNF558, FABP3, SHFL, EXPH5, BAG6, NFIB, CD47, COX7A2L, TRAF3IP2, LTBP4, DCAF6, CBFB, ZC3H7A, RIPK1, HOOK3, SH3BP5L, MYOF, CIZ1, RPL7A, CDH11, DRC9, PEX6, NDEL1, PGPEP1, UBXN10, ZMYND8, NIN, GRHL2, CTNND1, RNF41, KIAA1671, BTG3, RPL35A, GNLY, PUF60, GOLGA4, RSRC2, TST, TRIM5, KAZALD1, PPP6R2, SBF1, CDK5RAP2, BCAT2, MYL12B, IQSEC1, BMPR1B, CEP44, ACAD8, PRDX1, VTI1A, NCLN, CDK16, SLC26A2, TCF3, SMC5, TTC39C, ATOSA, FLOT2, FKBP5, OSBPL8, GOLM1, CAMKK2, ABO, VPS53, COL12A1, FNBP4, LRP8, EBAG9, FAM13B, ARHGEF12, NCOR2, ADGRL2, SH3GLB1, CDK8, PLEC, THYN1, UBR4, B3GALNT1, SRPK2, PAK1IP1, NAT9, ALG8, PQBP1, ACTN1, CSDE1, TMEM59, SLC66A3, PPIL2, MATK, CCDC50, TMEM62, MXRA7, CHTOP, PAPSS1, FAM193A, ALG13, SLPI, PRICKLE2, ACAD10, BNIP3L, HIBADH, THAP3, YBX3, ZNF787, MCM3AP, AKAP12, NUP205, OGDH, SRRM1, ACOT9, PSMD1, NUP35, HGD, PLPPR2, SLAIN1, NLRX1, LYST, GMPR, TBXAS1, PTPN3, IAH1, CSNK1D, LRCH3, SERGEF, CRISPLD1, TMPO, INTS8, WNK1, GSTM4, FAM168B, SGPP2, MAP4K3, HMGCR, RECQL5, SIAH2, GARNL3, PHB1, PCCA, DUSP14, RWDD1, KANTR, SACK1H, SMG1, ARHGAP32, CCNT2, R3HDM4, TACC2, PDGFA, PRRC2C, SH3BP4, PPP1R12B, PPHLN1, ARHGEF28, ATG12, WDR18, TMEM101, ATP6V1H, PPP1R9A, EOLA2, ANKRD36, ATRX, SPSB3, LIMCH1, RAC1, SUCO, AFTPH, KANK1, TM2D3, BCAT1, PPP1R13B, HDAC2, EIF6, MTMR3, ZNF83, MKNK1, TSC22D3, CD55, TBCK, DAPK1, ZFHX3, ATIC, MAST4, TIMCC, TFPT, NCOA1, TEDC1, TEK, CAMK2G, GMIP, MSI2, MPST, UBAP2, CLTC, MYO18A, PRXL2A, TPM4, AOPEP, NLGN4X, STARD3, FAM204A, NPRL2, IL15, SLC4A7, CHID1, DDX5, CCDC85C, CHMP1A, PDZRN3, MORN4, MGAT1, G6PC3, TAX1BP1, LHFPL2, AAR2, F2RL1, IQGAP2, FNBP1L, ACSF2, HNRNPA1, CDK5RAP1, HYOU1, PREP, GABRP, TBC1D4, ZNF846, FZD6, TCF4, PRR15, NBR1, CTDSPL, EMID1, MCM7, BBX, RFX3, MPI, ZBTB10, MT1F, USP4, SEMA5A, PBX1, ERGIC1, CYREN, TRIB2, HMGN3, FNTA, A2M, DVL1, CLXN, GPS1, PACS2, ULK4, IFRD1, ANK2, PCNX2, ROR2, NDUFB2, SCRN2, FRMD4B, PAK3, DNTTIP2, SNUPN, LARP1, MTA1, LYPLA2, TMEM132C, SMARCD2, CHEK1, CTSB, PLEKHG5, C19orf53, PEX2, RTN2, RBM25, LRRFIP1, NEK11, TPM2, TMEM50A, RAI14, SH2D4A, MAP3K20, NBEAL1, WDSUB1, NOP58, MBNL2, KIF3A, ZNF226, SS18L1, SERINC5, FAM171A2, TRO, CNEP1R1, TENT2, MTHFD1, MCC, UGT2B7, HEATR5B, SLC25A36, PEX10, DLG5, PBRM1, AKR7A2, S100A16, GPAT4, BICRA, PUS1, NUP188, ZNF451, ST6GALNAC1, TACC1, ABAT, TTL, ARHGAP5, FOXK2, ATP11B, DENND6B, LATS1, TSPYL2, DCN, ZNF678, TRNAU1AP, PPP2R5C, ITGA9, GNAI1, DPY19L4, POC1B, RAB11FIP3, DAZAP1, ITPR2, KRAS, RAMAC, RPS9, CDIP1, PTPRF, SLC16A5, RAI1, CSNK1A1, CDCP1, UPF1, SH3YL1, ALS2, EMP2, MICAL3, PHYHD1, BIRC6, CRK, ADGRA2, REV3L, PHF14, ATXN7L3, KHDRBS3, LRRC27, ZNF600, COL6A2, RABGAP1L, LIAS, ABHD5, PAPOLA, CNN3, TPRKB, EDRF1, GOLGA2, SLK, SET, HDAC11, STAMBP, MRPS33, SCARA3, SLC25A29, MTLN, BTF3, RALGAPA1, CCDC91, ANAPC13, CRISPLD2, AGFG2, KDM5C, SHISA6, DSTN, GUK1, PWWP2B, PTPRJ, R3HDM2, RANBP17, SOX5, GMPR2, LTN1, RFXANK, XAF1, STRBP, IL1R1, ACSL5, PCYT2, PLEKHA2, RPS3A, DENND5A, DNAJC15, MAGED2, FSD1L, VIPAS39, HMBOX1, PTCH1, JAZF1, ATP5PF, ZNF638, YTHDF3, ERCC1, NRBP2, TERF2, ERLEC1, TLN1, COPB2, DEDD, SNX29, DUS4L, RARA, MMADHC, MLX, NPHP4, TGIF1, RAPGEF2, MGST1, ZNF516, CCDC57, CENPH, RASSF7, MAP3K8, ST3GAL6, CERS4, MYL6B, SMPDL3A, MAP7, ZNF202, CBX4, MMP14, PKIG, NDC1, TYMP, RBIS, LETMD1, NF2, SASH1, DST, PIK3IP1, MAU2, TSPOAP1, CYB5A, RBM47, BCL9L, NUCB2, FYN, MAN1A1, PSD3, PEX5, TPT1, ABI1, OS9, RAD54L2, KIAA0930, SEC61G, CDK5, INTS2, CENPV, SOD2, MYL6, BCLAF1, IP6K2, PLCB4, FGFR3, PODXL, OSGEP, CDC14B, RAVER2, GLYCTK, OSBPL3, GGTA1, ROBO1, NEK6, ATM, DGLUCY, ACOT11, MAP3K7, COG4, HNRNPA2B1, LGALS9, MATR3, DEF8, HENMT1, EIF4A2, GAK, PABPC1, GUCD1, WAPL, MRPL3, B4GALT3, MBNL1, VRK3, BRK1, ZFAND1, SETD5, IGF1, NEK1, RRBP1, UBE3A, PTPRK, OSBPL9, ZFYVE16, RPS15, EPG5, MAP2K7, MIER3, CWC25, PLA2G6, DEAF1, UFSP2, ZNF33B, MROH1, DENND2C, PNPLA8, BRF1, GCNT2, PI4KB, ASPH, KHDRBS1, LAMA2, DPYSL2, ASL, FHL1, AKAP7, GNPAT, UXS1, PANK2, TTC8, PRDM1, SAT1, SLC22A17, HP1BP3, FBLN5, FADS1, CUEDC1, CPLANE1, HYCC1, COA7, PIK3R1, TNS3, TUT7, BTBD3, CYTH1, SERPING1, TMEM39A, SERTAD3, ECM2, TMEM254, FBXO38, RBFOX2, MTHFD2L, CACNA1D, EXOSC2, MICU3, SWAP70, IST1, CAST, LDB1, ARID5A, AFMID, LPIN1, ESYT2, HIF1A, SMAD9, OFD1, LCP1, RAB3GAP2, CKS1B, SGCD, TBC1D12, RPS6KA1, TRIM2, TRAPPC6A, IFT172, NAXD, ZDHHC20, ZNF292, VEGFB, ATP5MK, SEC14L1, PRPSAP1, CUX1, MCAT, ARFIP2, ARVCF, SUMF2, TERF1, DCDC2, ANAPC2, FOXP1, CELF1, COX17, DCTPP1, TMEM11, NPAS3, PFKFB3, TCTN2, B3GAT3, GLRX2, MIS18A, MRPS18C, PSMC5, FOXO3, THNSL2, PDPK1, HK1, EEF1D, COL4A5, BOD1L1, ACYP1, SETDB1, EXOC6, TPBG, CGGBP1, RGL2, MON2, RPS6KA4, PGRMC2, HERPUD1, CREB3L1, DIS3L2, SPAG7, CCDC34, VHL, APLP2, SNX9, RPS20, PIGN, NAMPT, LRBA, PLEKHG3, ENAH, XXYLT1, SAFB2, PLS3, DOCK7, NKIRAS1, UTRN, SPAG4, ANXA2, PSMB5, BCAP31, SGK3, BCKDHB, SEC14L2, CANT1, TCEAL4, NFAT5, CALU, GATAD2A, SLC16A12, BAZ2A, CD99, RAB36, ZNF185, TAFA5, CCAR2, DDRGK1, HMOX2, UBE2V2, HNMT, CNKSR3, FNBP1, MPP1, AXIN1, MYO15B, DPYD, GOLGA8B, SULF1, HNRNPD, ZNF32, PEA15, ARHGAP27, TIPIN, WDR7, COMMD6, FGF7, SLC44A1, SMARCA4, GCDH, DAGLA, NQO2, LONP2, HECTD1, PICK1, PRKACB, IGFBP2, SRSF11, PKHD1L1, STX5, SH3BGRL2, REPS1, MYO6, ABCA2, UFD1, CDV3, SRC, PPP1R16A, TLE1, FN1, PSRC1, MIB2, WARS1, FER, NCBP2, GPALPP1, LYPLAL1, LPGAT1, SLC44A2, PDLIM5, NABP2, LTBP2, ATP5F1C, AP4M1, CMSS1, ATP9B, HMGB1, SERF2, DDX39A, IMPDH1, ZNF106, CD9, TWF1, EIF4H, CREBRF, PRR3, DHX36, SNU13, SHARPIN, CBX1, FAM120A, MEIS1, RASEF, CNTRL, KLHL7, ATP6V1C2, LANCL2, IGF1R, TATDN1, CDK9, ZNF134, EBF4, TNRC6B, LLGL1, SAXO2, HIP1, GTF2I, SPATS2, DHDDS, CHD6, XPO1, MIGA1, PPP6R3
Column: mmc5.xlsx-Sheet1-Unnamed_1

Genes (893): MORF4L1, PSEN1, SF3B1, LIMS1, KIAA1217, ZC3HAV1, HHAT, MPRIP, IMPDH1, CDC42SE2, GOLGA4, RELCH, ASCC2, PTPN6, NLE1, LRRFIP1, PHYHD1, NEDD9, HSP90AA1, PTK2, AKR1A1, ABCC5, TSC22D1, ESYT2, ATP6V0B, ZDHHC2, PHLDB2, CEMIP2, DNAJC15, CTSA, CRYZL1, PDE4D, NAIF1, DIP2C, ADGRG1, LMBR1L, MYOF, HEPH, KIAA0040, CD81, CDKL1, NEDD4L, CAST, IFT172, EPB41L2, UBN2, WWTR1, PRXL2A, NUBPL, NAV2, NIPAL2, SMC5, ARHGEF1, PWWP2B, UGT2B7, CDC27, SLC7A1, ITGA6, TBC1D8, TPT1, GOLGA2, THNSL2, COL15A1, HNRNPDL, NFKB1, RRBP1, RAB11FIP3, SLC40A1, RPS6KA1, PIGR, S100A4, TLCD1, RBM25, TPP2, HDAC7, DENND2D, FEZ2, ZNF439, TTC21B, AFDN, PSMD8, SCAF11, MR1, NIPSNAP2, PPP1R3B, BCAS1, FKBP8, COL5A1, HSPA8, AOPEP, KNOP1, MPLKIP, ZMYM2, DPYSL2, YTHDC1, EPRS1, MACROH2A1, PYM1, TMED10, AP2M1, FDPS, RBM23, FBXO9, PRKX, LTBP4, PATZ1, EMC10, CDYL2, TRIO, HYOU1, TBCCD1, TNS1, YWHAZ, THEM4, YIPF2, ARHGEF25, GAK, OXR1, INTS3, RTN4, JOSD2, CKB, ATP9B, SINHCAF, TMEM62, MROH1, SH3YL1, LRRC8E, NR2F2, PRKCH, RPS9, ANAPC5, CRYZ, ZFYVE16, MEAF6, CPT1A, RAB27B, LARP6, COG3, PSMD14, BABAM2, NDRG2, RIPOR2, METTL6, DHX36, TSEN15, TMCO4, TPD52L1, DCTN2, ATP8B1, GNE, ACTN4, EXD3, PHYHIPL, CCDC91, TUBB6, ACTN1, PDGFRA, TBC1D15, LDLRAD4, CEP70, PSMB8, TSPYL2, RBPJ, TCF12, ANAPC11, PIK3R1, DIAPH1, WDSUB1, PLEC, TMA16, LUC7L3, SLC1A1, ACTR3, STX18, GNLY, WDR13, ZBTB7A, EVL, ZNHIT1, IL1R1, FNTA, GDA, PGM3, DDX39A, ADAMTS8, DENND6A, TMEM101, PLIN2, SECISBP2L, GGNBP2, TALDO1, DHRS4L2, FUT2, COMT, PAM, GGT1, LARS1, NHERF2, FAM13A, RHOU, EBAG9, GRHL2, CMC1, GRAMD2B, CHLSN, PLEKHA7, MPDU1, TADA2A, CPSF7, BAIAP2, CHMP4C, GCDH, RNF220, TCAIM, ARHGEF6, CDC42SE1, ACSL4, HPS1, SSBP1, SIN3B, SLC37A2, MFF, POMGNT1, RABGAP1L, API5, ARMC10, CARD8, ELP3, HTR2B, WDR77, CD276, PSMB5, PIP5K1A, BCAT1, TGIF1, NUMA1, ACTA2, TPM1, SPIDR, GUK1, MRPS2, COBL, CALCRL, PHACTR2, IPO9, PHRF1, EHMT2, TCEAL9, CYB561A3, DCPS, WDR12, TJP1, HLA-DMB, NABP1, LYPLAL1, CELSR1, ULK4, RAB2A, TRAPPC9, SRPK2, LLGL1, PTPRF, ITGB5, LIMCH1, STMN1, TBC1D2B, TNFSF10, MTURN, METTL26, USP32, C1orf122, PPP6R3, NACC2, SUCO, HADHB, AP1B1, NUP205, COA1, GALE, SPHK1, SYK, SLC39A14, BAG5, ABHD12, CHID1, ZNF207, KCTD15, CNOT12, SPP1, MME, CLIP1, MED16, ACD, GALNT11, LMBRD2, FAP, PER2, RPS24, MAP2K6, RGL1, SSPN, DUOXA1, LSM14B, PLEKHA1, LMO7, PTPRS, ENOSF1, MEGF6, MAGED1, ATP7B, MCM3AP, GPM6B, RPAP2, GUCD1, PID1, STK32C, ATE1, PAPLN, TMEM184A, LRBA, NEK11, DHRS3, HTRA2, TAF1C, C1S, TAF6L, MYCBP2, RUFY3, AKAP9, MXRA7, MYO10, ARHGEF28, MBNL1, ZNF787, UBE2E3, NCKAP1, SLC50A1, ZNF107, CRIP2, MAPK6, SEC61G, TMEM120A, PIGF, ADAMTS9, DYM, CD44, FIS1, ADIRF, KDM6A, SYNE2, LRRC41, MYO6, ZNF442, ASAP3, CLSTN1, MYL12B, SMAD1, ENAH, SPTAN1, RPLP0, ATG2B, TEAD2, LRRC17, UBE2D2, ARF1, ENPP3, NFATC4, STK24, ERP27, SHROOM3, HNRNPF, DCAF1, VPS13D, ACOX3, BBOF1, G3BP2, TSLIG1, ADAM15, SLTM, USP34, PHF7, FAM234A, XBP1, BMPR1B, TRPC1, NCS1, NSFL1C, GLIS3, FN1, ARHGAP1, PPP4R3A, SGMS2, RAMP2, TLN2, PTPRM, NADK2, FAM107B, CD59, PTPA, ZNF600, COG6, HOPX, STOM, MTF1, PPM1A, EPS8, KANK1, NTAN1, PLXNB2, NBEAL2, URB1, ADK, PTBP1, SMG6, GRIPAP1, HIP1, RPS6KA4, SLC44A3, SPIRE1, RIMKLB, PHB1, FLNA, INPP5K, MRPL3, ERCC1, CFL1, TERF1, ACYP1, BMPR1A, VEZT, GUCY1A1, BPTF, PDGFRB, SERPINB6, ANXA4, NDC80, TMEM45A, AP1S2, ACIN1, H6PD, ITGB1BP1, PCM1, CCNG2, USP54, ANAPC15, PRTFDC1, FUS, MS4A8, MEIS1, OFD1, BRD8, CDCP1, CD99L2, DYNC1I2, NNMT, CD109, SCAPER, GNAS, ATXN1, ADA2, SLC18B1, LPAR2, ARAP1, SEC31A, PAIP2B, SMAD9, HLA-A, MGA, RBFOX2, SPIN1, ERN1, SWI5, PARP14, FBXO31, NAALADL2, ZFHX3, PHC2, USP14, ECI2, FLNB, GRAMD1C, CDC42BPB, PRDM4, ATG10, XDH, MAGED2, BAG4, CD47, NCAPG, GMPR, CWC25, APOL2, DIS3, COX7A2L, CNDP2, IFRD1, IKBIP, JUP, ZBTB10, LCMT1, ALYREF, PPP1R14B, OSMR, PMM2, MAPRE2, TIA1, PPP4R1, LANCL2, HNRNPH3, TRAPPC2L, MADD, TMPO, ERLIN1, PACSIN2, KLHL5, GTF2H1, ZFAND5, SLC38A10, HGD, SLPI, TTC3, RBM39, CP, AFF3, CLDN10, ADGRL2, NUCB2, SLC25A29, EHMT1, EWSR1, ADCY7, FRG1, SLC38A9, ZFTRAF1, ARHGEF12, PLS3, FAM149A, UBL7, EOGT, LTBP3, LAMB1, PPIL3, POSTN, SLAIN1, PHPT1, THYN1, PPFIBP1, HSPG2, PKIG, ARHGAP12, HEATR5B, TUFT1, PRDM1, LRRFIP2, RALGAPA1, DYSF, MAST4, YLPM1, DGLUCY, TACC1, SEC13, APOO, FYN, IMMP1L, FGD4, ANGPTL1, SLIT3, PARD3, RHOT1, LRATD2, PCYT2, SLF2, CMIP, MAF1, RBP1, DENND11, MBTPS1, AAAS, TMEM87A, ANXA2, SNX9, EMID1, GRB7, ACSL1, VGLL4, TRAK1, EHF, AFMID, CACUL1, GPCPD1, MCC, SYNGR2, FUCA2, CYB561, NEK6, LIMK1, RBM3, NCOA7, NHSL3, GOLGB1, AGPAT1, ABHD5, CALD1, FOXN2, SNX14, DLGAP1, NUPR1, TMC5, DOCK5, PAPOLA, DLG5, MAPK10, WASHC4, ERBIN, RGS12, PRICKLE2, PDE9A, PCDH18, GOLM1, CEP350, ZNF160, PTPN13, RASSF6, UBA6, GMFB, TAPBPL, UBR4, ACBD5, OSBPL9, PUM1, EPSTI1, HP1BP3, SCAMP3, WDR46, AP2A2, RECQL5, TMCC1, FDXR, TTC39C, MORF4L2, TRAPPC11, TNS3, PSD3, TIMM8B, TPM3, CLCN3, WNK1, PLEKHM1, COL4A5, PAK1IP1, RPL35A, LHFPL3, CNBP, EIF4H, DEAF1, BNIP2, ILF2, GATAD2A, SNX10, HMGXB3, GABRP, NDRG4, MRPL55, SPCS2, CD34, HERPUD1, CERT1, GSTM1, AVL9, PUM2, BIRC6, MTA1, KIF13A, ATP1A1, SRP54, WWC1, VPS13C, HNRNPC, N4BP2L2, ZEB1, RETREG1, SREBF1, TOP3A, LUC7L, REV1, CNKSR3, EIF4G2, SRP68, NEBL, UTP4, SLC7A2, TMX3, SCOC, PFKFB2, PPP2R5C, NFIB, CAPS, CTNNA1, CD36, TOMM40, KDM1A, ARID5B, DR1, ZFAND6, ZFYVE1, ZNF320, PDLIM5, RPN2, POLR1C, SUMF2, PAPSS2, EEF1D, UFC1, TTC39A, DNAJC10, PLAAT4, PTPN3, SLC5A6, OGDH, DCDC2, CDC26, MCF2L, MKNK1, ZNF292, A2M, LYRM2, TRAF3IP2, VPS25, SLC67A2, SPINT1, H2AC6, CABIN1, GSS, CDK16, TNPO2, VEGFA, PSAP, MEF2A, NFX1, SMARCA1, CTSH, YWHAB, WDFY3, TYW1, STIM1, KLHL2, NUP37, TMED4, RACK1, GPBP1, NCAM1, KLHL13, FNDC3A, SLC39A8, PTER, MYL12A, SRSF1, ACP3, AIMP1, ANP32A, HAP1, SHLD2, SLK, TP53I13, TBCK, HNRNPH1, RAP1GDS1, MAP7, PTK2B, MITF, ZNF638, LCP1, HMGN3, EIF4A2, HYI, ALAS1, DLD, GSN, RPL9, HMGB1, RIF1, FBXL20, KIF12, SPECC1, TRAPPC10, MIA2, RAMP1, TMOD1, APLP2, NRXN2, DLG1, BAZ2B, AKAP13, EFCAB14, NQO2, PTPN14, DCN, MYO9A, OLFM1, FNIP2, CSRP2, METTL5, MECOM, ZMYND11, ZBTB20, EPB41L1, PPP1R13B, SLC7A8, ITGA9, NCOR2, ACE, NUDT4, PDZD2, ACADVL, SCNN1A, VCF1, HDLBP, YIF1B, ATP6V0D1, HNRNPR, ARPP19, RXFP1, TBC1D19, NCALD, PANK4, INPP5F, RBIS, TLR3, PTPN4, NARS2, PLEKHG1, DOCK9, PPIP5K2, AKAP7, RMDN1, ANAPC4, MNMIP1, HOOK3, MYRIP, PALLD, SPG11, DMKN, DNAJC9, TRMT1, GREB1, ABLIM1, DUSP18, PDCD2, KRT8, IGF1, XPO6, RETREG3, LNPEP, GNG12, AKAP11, ARL4A, AREL1, TMEM254, PLLP, MRPL33, STAT6, WASHC2C, ZNF516, TMEM63A, ANK3, MYO5C, INPP4B, MAFF, ANKRD6, MYLK, SBNO2, TAP1, PCMTD1, NAALAD2, HIPK3, WSB1, RPS3, RFC3, ARIH2, TMEM222, CCDC85C, USP25, TRANK1, SPAG9, BMP1, SEMA5A, NAP1L4, MTLN, ARFGAP2, TPST2, ADGRD1, FBLIM1
Column: mmc5.xlsx-Sheet1-Unnamed_9

Genes (187): RIPOR2, PMM2, EXOC7, ANK3, ESYT2, CD59, EMCN, S100A14, FYN, NAE1, SASH1, DLG5, CTNNB1, GABRP, ZBTB38, JUP, PPFIBP2, TCAF1, SPECC1, DOCK7, ENAH, PRKX, UBR4, USO1, CDH11, ICAM1, GNAS, RERE, RBMS1, SLIT3, GRAMD2B, C1QTNF6, PDGFRA, ABCA1, INPP4A, CDKN1C, NNMT, COX6C, PTPN4, PARVA, SLC29A1, WDFY3, MACF1, SULF1, ADD3, PTK2, RIMKLB, ACO2, SLK, NCAPD2, MEST, EXOC1, CYP2J2, RPL9, CREM, TCIRG1, AP1S2, RANBP2, PRKDC, WLS, LATS2, MTHFD1L, SLC12A6, NTRK2, PDZD11, DPYSL4, AXIN2, PAPSS1, NUP133, ACSF2, DGKD, MAP3K7, FRMD4B, APOO, MAP3K5, TCF12, FAM149A, TPM1, CD44, MUC16, ARFGEF2, ETNK1, GRK2, MPRIP, CKB, FAHD2A, MYO1D, CSNK1A1, TAFA5, CD46, CFDP1, EIF4A2, KIR3DL1, YIPF1, UBE2D2, PSD3, RALGAPA1, LIMCH1, ADCY7, TPD52L1, BIN1, TMEM223, SCGB2A1, CCDC50, ARHGAP10, PTPRC, HUWE1, SUCO, THEM4, P4HA1, ARAP1, SMTN, EVL, ATP5MK, CTNND1, MAP2K6, CMC1, TC2N, SSBP4, CLSTN1, ZNF787, VPS13D, PLTP, SPIDR, DENND2D, CMBL, DRAM2, ALCAM, TPX2, OSBPL8, SREK1, RBP1, ARHGAP15, UBQLN4, LIMS1, IGSF3, B4GALT5, LPP, RBFOX2, ABCG2, KLF6, RANGAP1, SUCLA2, MAOB, MBNL1, HMBOX1, EIF3H, TMEM101, IGF1, OXNAD1, RAB2A, INTS8, RAC1, PEMT, SNU13, NINL, SECISBP2L, VIPR2, TBC1D23, MEAK7, FAM13A, FAM131A, SLC44A3, SYNE1, VPS13B, RASSF6, TNS1, LMO7, GLUL, SARAF, INPP4B, LRRC41, LTBP4, TRIM16, GGT1, POSTN, SMARCA2, ARID5B, STEAP4, LDLRAD4, IGF1R, SCRIB, NDRG4, ELP3, ACP5, CASZ1, SPATA20
Column: mmc5.xlsx-Sheet1-Unnamed_17

Genes (47): PLK2, ALG11, PIEZO2, ADGRF5, PTPRB, MEIS1, N4BP2L2, DICER1, RAMACL, MIMS1, ALAD, DHRS7, ITGA11, RPL7, STMN2, ZNF281, HTRA3, FHL5, ZNF521, SCN3B, HMGCS1, GJC1, ARHGEF12, PBRM1, ALKBH8, NPEPPS, PBLD, USP10, ABI3BP, FRMD6, JAM2, LRRC70, LAMA2, BCAT1, EPB41, STK11IP, IFIT2, ALKBH2, TMEM132B, CYP26A1, RNF19A, ADAMTSL1, PDE1A, CRYM, BNC2, SETD3, DIPK2B
Column: mmc6.xlsx-Sheet1-Unnamed_1

Genes (24): IMPA1, NELFCD, FYB2, DET1, AASS, ALAD, NEK11, SIKE1, NAPG, TM7SF3, COX20, PKN2, CEP44, STS, DBNL, ERCC8, RBPJ, VPS33A, CSNK1G1, ABCF1, CLINT1, SLC25A46, ZNF655, MZT2A
Column: mmc6.xlsx-Sheet1-Unnamed_13

Genes (11): ZNF217, KCNJ16, INTU, TSNAXIP1, PARN, PAQR5, FILIP1, AURKA, KANTR, SPATA18, NCALD
Column: mmc6.xlsx-Sheet1-Unnamed_23

Genes (231): NME1, ADGRF5, MACC1, PRMT5, NPEPPS, NAGK, FLT4, HEG1, CFAP45, ZFAND6, DDX5, MISP, CIMAP3, CBLB, FAM216B, RNF167, BNC2, ADRB2, CCL19, TNXB, RNF126, PSMD9, CDHR1, WDR54, EXOSC4, LRRC32, BYSL, ACADVL, PPP2R5C, ECM2, TTC32, TPP2, NHP2, SLC25A36, LEPROT, PDE1A, SLC33A1, RRP1, NDUFV1, FERMT1, ZNF521, CCDC186, HS3ST3B1, SNRPD1, FN1, PAMR1, DDX6, PDE2A, RUVBL2, LTF, HTR2A, MIA2, LTBP1, PUM2, NBL1, PTH1R, SPOP, FAT4, RITA1, ZNF644, GSR, MUC5B, TCEA1, EML4, SCRN2, ADAT2, CSRP1, RAB11FIP4, ITGA9, MECOM, ATP8A1, CCL14, ADH1B, ELFN1, APBA1, SERTM2, ELOB, DHX30, EPS8, BZW2, PTPRB, ODAM, LEFTY2, KATNB1, PAPOLA, CLDN8, FABP5, ITPKB, ANKUB1, KDM1A, RPL27, CENPV, USP8, FDXR, ANKZF1, CFAP141, RPRD1A, RGS20, FLII, TEKT1, DPYSL3, RAN, CFAP126, RUVBL1, LRRC70, KLK11, KANK3, SYTL4, ULK4, GIMAP4, PIK3CA, TPSB2, STMN2, ZEB1, ABCA9, PRPF31, TNS1, MIF, CYGB, DEK, SNRPF, CELF2, SYNE1, RPL6, N4BP2, SNX9, CCNL1, EGFL7, CD36, ZDHHC20, CTSB, TACC1, SART3, ETHE1, DYSF, CEP44, NAT10, CCDC80, THBS1, NXPH3, NRP2, SSBP2, LRG1, HOATZ, CSTF2, LIPG, MS4A6A, SH3D19, SLC35F5, EIF5A, PTGS1, EXOSC8, RBFOX2, FBXW9, STAR, TAF1D, ABTB2, BRD9, S100P, CSDC2, SNRK, CCDC3, ZNRD2, STK17B, MLLT10, PTPA, RPS13, RELN, WDR3, RGS9, MTNAP1, JAK2, DIPK2B, PYY, ST8SIA1, ANKRD36C, NCKAP1L, SPA17, BACH2, RPS2, JAM2, HTR2B, CHRDL1, SUMO3, NKAPD1, PLA1A, CPA3, RIIAD1, MS4A8, DNAJA3, NOTCH2, OMG, COLEC12, SEH1L, YPEL5, POSTN, NAMPT, BAG6, FDPS, ROPN1L, RERE, NOB1, LEFTY1, POLD2, GOLGA8B, OS9, F8, SMG1, RAB2A, OLFML2A, ADA2, GRWD1, RIN1, GRAMD2B, PPP2R1B, THOC3, P4HB, PPP1R12B, DYNC1I2, ZSCAN30, ERICH5, PYCR1, IGFBP7, CCL21, PUF60, GABARAPL1, ASPN, MACF1, NOP16, NIFK, CDH1
Column: mmc8.xlsx-Sheet1-Unnamed_1

Genes (107): GTF2A2, DIDO1, PSEN2, RRM2, TERF1, KRI1, ZSCAN30, CAMKMT, ZNF662, GNB4, SLC25A46, PHKA1, UCK2, RPUSD4, NFXL1, GPRASP2, RIN1, MLLT10, GRAP, ZNF300, VWA3B, RNASE4, NDUFA5, MID1IP1, CEACAM21, RDH10, CFL2, ZNF655, SMIM11, TRIM41, KANSL1, ZNF577, PDE1A, SLC16A3, DYSF, NFAT5, TPD52, FGFR3, BFSP1, ESYT2, AGPS, TM6SF1, MZT2A, MAP9, MRPL13, NAP1L1, ADGRF4, NELFCD, MIGA1, CBLB, ASAH1, UBE2E3, C3AR1, WDR91, FGB, SH3YL1, ICAM3, MAGED4B, FILIP1, LIMS1, NICN1, SLC16A5, OGT, CEBPG, OLFM1, NOMO3, BORCS7, LY75-CD302, SPRY3, RAB43, NAPG, SUV39H2, MSLN, KIF14, CEP78, REPS2, ANK2, TNC, INF2, SH3TC1, GPRASP3, ECHDC2, CABCOCO1, C15orf40, PHF10, ZDHHC20, RFFL, MSL3, EME2, SULT1A3, FOS, DGLUCY, HSD11B1L, IFIT2, ZNG1B, SALL1, LRPPRC, GCA, OCEL1, ALDH1L1, SGCE, CFAP119, DZIP3, ATRIP, AHI1, TSEN2, ADA2
Column: mmc8.xlsx-Sheet1-Unnamed_12

Paper: PMC12359188 (part 4 of 6)
